Paper: PMC6659244
Gene lists read by software from the paper's tables and supplementary files (Rummagene). Names were converted to human gene symbols, whatever the organism studied; row order is not kept.

Column: 13073_2019_651_MOESM1_ESM.xlsx-Supplementary_table_2-Gene_HGNC
Caption: staff attending (2 h per meeting). The average cost was then estimated for the **1**  Table S1. Membership of GM-MDT. Table S2. Description of cases where exome sequencing completed including demographics, phenotyping and results. Table S3. Estimation of costs for GM-MDT (A) Time and costs for the MDT over the 10 month period; (B) Sensitivity analysis on MDT costs. Table S4. Exome sequencing and analysis costs. (XLSX 62 kb)
Genes (23): AGRN, AIFM1, BRAT1, CACNA1A, CHD2, COLQ, CTPS1, FLNC, KCNT1, KIF11, KPTN, LZTR1, PAPSS2, PRKAG2, PTPRC, SF3B4, SPAST, SPG7, SYNGAP1, TCF4, TNNT3, TP63, WDR45
